Paper: PMC4512756
Gene lists read by software from the paper's tables and supplementary files (Rummagene). Names were converted to human gene symbols, whatever the organism studied; row order is not kept.

Column: v1.xml-Table_I-Mother
Genes (7): SI TG FN1 PPP1R3A GLI1 EDAR ASPH
